Paper: PMC10523463 (part 1 of 2)
Source: Rummagene, which extracts columns of genes from supplementary tables. Genes are given as human symbols even where the study used another organism, and not in the table's order.

Column: pnas.2305756120.sd02.xlsx-Signficantly_dysregulated-Dataset_2_Significantly_dysregulated_proteins_in_KO_lines_p-value_0_05_Gene_symbol_fold_change_FC_and_p-value_are_shown
Caption: Dataset S02 (XLSX)  Click here for additional data file
Genes (1243): A2M ABHD5 ABLIM1 ABT1 ABTB2 ACADL ACADM ACADS ACADVL ACLY ACO1 ACOT11 ACOT2 ACOT8 ACSL4 ACTN1 ACTR1B ACYP1 ACYP2 ADARB1 ADAT2 ADD1 ADD3 ADGRG1 ADIRF ADO ADRM1 ADSL ADSS2 AFAP1 AFDN AGL AGMAT AGO2 AGTPBP1 AHNAK2 AHRR AIDA AIFM2 AJUBA AK4 AKAP12 AKAP13 AKR1A1 AKR1B1 AKR1C2 AKR7A2 ALDH16A1 ALDH3A1 ALDH3B1 ALDH5A1 ALDH7A1 ALDH9A1 ALDOC ALG2 ALKBH4 ALKBH8 ANAPC4 ANGEL2 ANKFY1 ANKRD50 ANLN ANPEP ANXA10 ANXA8 AP1B1 AP1G1 AP1S3 AP2A1 AP2M1 AP3D1 APAF1 APBB1 APBB2 APEH APEX2 APPL1 APRT ARAF ARB2A ARFGAP1 ARHGAP1 ARHGAP10 ARHGAP18 ARHGAP29 ARHGAP45 ARHGDIB ARHGEF10L ARHGEF16 ARHGEF18 ARHGEF40 ARMC9 ARPC1A ARPC3 ASAP1 ASF1A ASS1 ATG5 ATG7 ATP1B2 ATP5IF1 ATP6V1D ATPAF1 AURKB BACC1 BAG1 BAIAP2L1 BAZ2A BCAR1 BCAT1 BCL7A BDH2 BEGAIN BICC1 BIN3 BKGD BLM BLOC1S2 BLVRA BLVRB BOLA1 BOLA2 BPHL BPNT1 BRAF BRCC3 BRD3 BRD7 BROX BUB1B C12orf57 C19orf33 C2orf76 C4A C9orf40 CAB39 CACTIN CAD CAMK1D CAMK4 CAMKK1 CAP1 CAPN7 CARD6 CARM1 CARS1 CASP1 CASP2 CASP4 CASP6 CASP9 CAVIN1 CAVIN3 CBFB CBLB CBR3 CBS CC2D1B CCDC124 CCDC134 CCDC137 CCDC59 CCDC9B CCN2 CCNB2 CCS CD2AP CDA CDAN1 CDC37 CDC42EP1 CDC6 CDCA8 CDK17 CDK6 CDKN2C CELF1 CENPB CENPV CEP78 CETN3 CFDP1 CFL2 CGA CGN CHCHD2 CHCHD5 CHD5 CHML CHMP1A CHMP4A CHMP6 CHP1 CHRAC1 CHTOP CIAPIN1 CIP2A CKAP5 CLIC2 CLIC3 CLIP2 CLK1 CLPB CLU CMBL CMPK1 CMSS1 CMTR1 CNDP2 CNN1 CNN2 CNPY2 CNPY3 COBL COBLL1 COG4 COL1A1 COL3A1 COL5A2 COMMD6 COMMD8 COMMD9 COPB1 COQ5 COQ9 CORO1B CORO1C CORO2A CPEB4 CPM CPNE8 CPS1 CRACD CRAT CRELD2 CRIP1 CRLF1 CRLF3 CRMP1 CRYZL1 CSE1L CSPG4 CSRP2 CSTB CSTF1 CSTF3 CTCF CTNND1 CTPS1 CTPS2 CTSL CTSZ CUEDC2 CYTH3 CZIB DAB2 DAPK3 DBN1 DCLK1 DCPH1 DCUN1D5 DCXR DDAH2 DDHD2 DDX10 DDX18 DDX21 DDX41 DDX47 DDX56 DDX59 DDX6 DENND10 DENND4C DENND5B DENND6A DESI1 DGKA DHFR DHPS DHRS4 DHX32 DHX34 DHX37 DICER1 DIP2B DLG5 DLGAP4 DMBT1 DNAAF2 DNAJA2 DNAJB4 DNAJC13 DNAJC25 DNAL1 DNM1 DNMBP DNPEP DOCK10 DOCK4 DOHH DONSON DPH1 DPH2 DPH5 DPP7 DPYSL3 DROSHA DST DSTYK DTD1 DTX3L DUS2 DUSP12 DUSP14 DUSP23 DUSP3 DXO DYNC1H1 DYNC2LI1 DYNLT1 ECD ECHDC1 ECI2 EDC4 EDIL3 EEF1B2 EEF1D EHBP1L1 EHD4 EHHADH ELAC2 ELP1 ELP5 EML1 EML2 EML4 ENDOG ENO2 ENO3 ENSA ENTR1 EPB41 EPB41L1 EPN2 EPS8 ERCC6L ERI1 ERI3 ERICH1 EVPL EXOC2 EXOC3 EXOC6 EXOSC10 EXOSC3 EXOSC5 EXOSC6 EXOSC8 EXOSC9 EZH2 F8A1 FABP3 FAIM FAM107B FAM111A FAM114A1 FAM177A1 FAM91A1 FANCD2 FANCI FASN FBLIM1 FBXO28 FBXO4 FBXW11 FGF2 FH FHL1 FHL3 FHOD1 FKBP5 FKBP7 FLAD1 FLNC FLVCR1 FMNL1 FMNL2 FN1 FN3K FNBP1L FOLR1 FOSB FOSL1 FOSL2 FOXK1 FOXM1 FRMPD1 FSCN1 FSTL1 FTL FTO FUS FYTTD1 G6PD GAA GABARAPL2 GABPB1 GAK GALE GALT GART GATD3 GBA1 GBP2 GCFC2 GCLC GCLM GDA GDI1 GDPGP1 GFER GGA1 GGT1 GID8 GINS4 GLMN GLRX GLUL GMPPB GMPR2 GNB1 GNB1L GNPAT GNS GOLPH3 GOT1 GOT2 GPR158 GPSM1 GSE1 GSTM1 GSTT2 GTF2H3 GTF2H4 GTF3C1 GTF3C3 GTF3C4 GTPBP2 GTSE1 GUK1 GUSB H1-10 H6PD HABP4 HACL1 HADH HAGH HAUS2 HAUS5 HBA1 HBD HDAC6 HDAC7 HDGFL3 HDHD2 HDIP1 HEATR3 HEATR5A HEATR6 HEMK2 HEXB HGH1 HIP1 HIP1R HK2 HLA-B HLA-C HLA-DRA HLA-DRB1 HLCS HMCES HMG20A HMGA1 HMGCS1 HMGN1 HMOX1 HNMT HOOK1 HOOK2 HOXC10 HPCAL1 HPD HPF1 HSCB HSDL1 HSDL2 HSPE1 HTATIP2 HTATSF1 HTRA1 HYI IARS1 ID3 IFIT3 IFT122 IFT25 IFT81 IGF2BP1 IGF2BP2 IGFBP7 IKBKB IKBKG ILK ILRUN IMPA2 INA INF2 ING5 INO80B INPP4B IPO13 IPO7 IPO9 IQGAP2 IREB2 IRF2BPL IRS2 ISCA2 ISG15 IST1 ITGA5 ITIH2 ITPK1 ITSN1 JAK1 JUND JUP KCNAB2 KCTD12 KCTD15 KCTD3 KCTD9 KDM1A KDM3A KHDRBS3 KHNYN KIF13A KIF1A KIF21A KIF2C KIF5A KIFBP KLF4 KLHL13 KMT5A KSR1 KTI12 KYNU L1CAM L3HYPDH L3MBTL2 L3MBTL3 LACTB LAMA4 LAMB1 LAP3 LARP7 LASP1 LCMT2 LDAH LENG1 LGALS1 LGALSL LGMN LIG4 LIMA1 LMCD1 LMNB2 LONP2 LPL LRBA LRCH1 LRWD1 LSM1 LSM14B LSS LTBP1 LTF LTN1 LUM LXN LYAR LYN LYPLA1 MACROH2A2 MAEA MAFF MAFK MAN2B1 MANF MAP1A MAP1LC3B2 MAP2 MAP2K3 MAP4K5 MAP7 MAP7D2 MAPK8 MAPKAPK3 MARCKS MAT2B MCC MCRIP1 MCRS1 MDC1 MED13L MED17 MED22 MED23 MED24 MEF2A MEIS1 METTL13 MEX3C MFF MFN1 MGME1 MICALL1 MICALL2 MICU2 MID1 MIEF1 MIER1 MIF4GD MKNK1 MLH1 MMAB MMACHC MMRN1 MORC2 MORF4L2 MPDZ MPHOSPH6 MPRIP MRPL12 MRPL53 MRPS31 MSH2 MSH3 MSH6 MSLN MSN MSTO1 MTHFSD MTMR10 MTMR2 MTMR6 MTMR9 MTR MTREX MTRR MTSS2 MUC1 MUC16 MVB12A MVP MYBBP1A MYC MYD88 MYH11 MYH14 MYH9 MYL6 MYL9 MYLK MYO10 MYO1B MYO5A MYPN NAA30 NAE1 NAGLU NAPRT NAV2 NAXD NCAPD2 NCKAP5L NCKIPSD NDOR1 NDUFAF2 NECAP1 NEDD4L NEGR1 NEK9 NELFB NENF NES NEXN NF1 NF2 NFIA NFIB NFIX NFKB2 NFKBIB NHLRC2 NHSL1 NIBAN2 NID1 NIPSNAP1 NIT1 NKIRAS1 NKTR NLE1 NME7 NMNAT1 NOL11 NOL6 NPEPL1 NPEPPS NPM3 NPR1 NPTX1 NQO1 NQO2 NRP1 NSD1 NSD2 NSMF NT5C3A NT5E NTHL1 NUDT16 NUDT4 NUP107 NUP188 NUP93 NXN OARD1 OAS3 OCRL ODC1 OGFOD1 ORC6 OSBP2 OSBPL1A OSBPL3 OSBPL6 OSTM1 OTUD4 OTUD5 P3H3 P4HTM PACS1 PACSIN3 PAFAH2 PAK1 PALM PALM2AKAP2 PALMD PANK2 PAPSS2 PARD3 PARP10 PARP12 PARP9 PARS2 PARVA PARVB PAXX PCDH7 PCGF2 PCID2 PCK2 PCLAF PCNT PDCD4 PDCD6 PDE4D PDE8B PDLIM3 PDLIM5 PDP1 PDZD8 PEA15 PEAK1 PEG10 PES1 PEX5 PFDN6 PFN2 PGM2L1 PHACTR4 PHB1 PHC2 PHF2 PHF8 PHIP PHLDB1 PHLDB2 PHYH PI4KA PIBF1 PICALM PIK3R1 PIR PITHD1 PITPNA PITPNC1 PITPNM1 PITX1 PKN2 PKP3 PLA2G4B PLCB4 PLD3 PLEK2 PLEKHA1 PLEKHG2 PLEKHG4 PLEKHO2 PLK1 PMM1 PNO1 POLA1 POLA2 POLG2 POLR1A POLR1B POLR1E POLR1G POMP POP7 PPAN PPCS PPFIBP1 PPM1B PPME1 PPOX PPP1R18 PPP2R5A PPP4R1 PPP4R3C PRDX4 PREP PRKAB2 PRKACA PRKACB PRKAR1B PRKCG PRKRIP1 PRMT2IP PRMT7 PROCR PROSER2 PRPF39 PRPF8 PRR11 PRSS23 PSMB10 PSMB8 PSMB9 PSMD10 PSME3IP1 PSMG1 PSPC1 PSTPIP2 PTER PTGES2 PTGR3 PTGS1 PTPN12 PTPRF PUM2 PUM3 PUS1 PWP2 PXK PXN PYCR1 PYCR2 PYGB PYGO2 PZP RAB11A RAB11FIP1 RAB11FIP5 RAB3GAP2 RAB3IL1 RABGAP1L RABGGTA RABGGTB RAD17 RAD23A RAET1G RALGAPA1 RAMAC RANBP2 RANGAP1 RANGRF RAP1GAP RAPGEF1 RAPGEF6 RAPH1 RASA1 RASAL2 RASSF1 RASSF7 RASSF8 RB1CC1 RBBP4 RBM19 RBM34 RBM8A RBMS2 RBPMS RCCD1 RCN3 RDX RECQL4 REXO2 REXO4 RFTN1 RGS10 RGS3 RHEB RIGI RIMKLB RIMOC1 RIN1 RINT1 RIOX2 RIPK2 RIPOR1 RMND5A RNASEH2B RNASEL RNASET2 RND3 RPA1 RPL22L1 RPL36 RPL39 RPRD1B RPS14 RPS5 RPS6 RPS6KA1 RRAGB RRAGC RRBP1 RRM1 RRM2B RRP1B RRS1 RSL24D1 RSU1 RTL8B RUNX1 RXRA S100A13 S100A14 S100A2 S100A3 S100A4 S100P SAAL1 SACK1H SACS SAFB SAMD11 SAMD4B SAMD9 SAMHD1 SAR1A SCAF4 SCLY SCRN1 SDC1 SDCBP SEC14L1 SEC14L2 SEC31A SECISBP2L SEH1L SELENBP1 SELENOM SELENOO SEMA3B SEMA3C SEPTIN11 SERBP1 SERPINB8 SERPINE1 SERPINE2 SERPINH1 SETMAR SFMBT1 SFN SH2B1 SH3BGRL3 SH3BP4 SH3BP5L SH3GL2 SH3KBP1 SH3PXD2B SH3RF1 SHB SHFL SHMT1 SHOC2 SHTN1 SIPA1 SIRAL1 SIRT5 SKP2 SLC12A7 SLFN5 SLMAP SMARCA2 SMARCA5 SMARCC2 SMIM7 SMPD1 SNAP23 SNCA SNCG SNTB2 SNX12 SNX18 SNX27 SNX4 SNX9 SOS1 SOX9 SP100 SPAG1 SPATS2 SPECC1 SPIN1 SPR SPTBN2 SQSTM1 SRCAP SREK1IP1 SRSF5 SRSF9 SRXN1 STAC2 STAG2 STAMBPL1 STARD13 STARD3NL STARD7 STAT2 STC2 STK10 STK17A STK25 STK32C STK38L STON2 STRIP1 STX17 STXBP1 SULT1A3 SUMF2 SUV39H2 SYMPK SYNGR2 SYNJ1 SYNPO2 TACC1 TACC2 TACSTD2 TADA3 TAF11 TAGLN TANC2 TANGO6 TARBP1 TAX1BP1 TBC1D17 TBC1D2 TBC1D23 TBC1D4 TBC1D9B TBCE TBL1X TBPL2 TCEAL1 TCF25 TDRD7 TELO2 TENM1 TENT4B TERF2IP TES TESC TFCP2 TFDP1 TFPI TFPT TGFB1I1 TGFBI TGM2 THAP12 THBS1 TIFA TIMELESS TIMM13 TIMP2 TJP1 TJP2 TK1 TKFC TLE3 TLR1 TLX3 TMEM168 TMOD1 TMOD2 TNC TNK1 TNPO3 TNRC6B TNS4 TOLLIP TOP1 TOPBP1 TPPP3 TRADD TRAFD1 TRIM11 TRIM16 TRIM25 TRIM29 TRIM3 TRIM32 TRIM4 TRIO TRIP12 TRMT5 TSC1 TSC22D3 TSHZ2 TSN TSR2 TTC27 TTC28 TTC3 TTC38 TTC5 TTK TTLL12 TTPAL TUBAL3 TUT4 TXLNA TXNDC5 TXNRD1 TYMS TYRO3 UACA UAP1 UBA5 UBAC1 UBE2E2 UBE2E3 UBE2F UBE2G2 UBE2T UBE4B UBR1 UBR2 UCHL3 UFM1 UGP2 UNC119B UPP1 UQCR10 URI1 URM1 USO1 USP1 USP28 USP39 USP48 UXT VAC14 VASN VASP VAT1L VAV2 VCL VMA22 VPS16 VPS36 VPS37B VTN WASF1 WASHC2C WBP2 WDFY3 WDR11 WDR35 WDR44 WDR46 WDR55 WDR6 WDR62 WDR77 WIPF2 WIPI2 WRNIP1 WWC1 XPO5 XRCC4 XRN1 XRN2 XTBD1 XYLB YAP1 YOD1 YRDC ZBED1 ZBTB21 ZBTB7A ZC3H15 ZC3H18 ZCCHC8 ZEB1 ZFHX3 ZGPAT ZNF217 ZNF346 ZNF462 ZNHIT6 ZPR1 ZSWIM8 ZYX ZZEF1

Column: pnas.2305756120.sd02.xlsx-Signficantly_dysregulated-Unnamed_4
Caption: Dataset S02 (XLSX)  Click here for additional data file
Genes (1364): A2M AAMP AARSD1 AATF ABCB1 ABHD5 ABI1 ABLIM1 ABR ABRAXAS2 ABT1 ACAA1 ACACA ACADL ACADM ACBD6 ACLY ACOT8 ACOX1 ACOX3 ACSL4 ACTN1 ACY1 ACYP2 ADAR ADARB1 ADD3 ADGRG1 ADIRF ADO ADPRS ADSL ADSS2 AEBP2 AFTPH AGL AGO2 AGPS AGTPBP1 AHCYL1 AHCYL2 AHNAK2 AIDA AIP AJUBA AK4 AKAP11 AKR1B1 AKR1C2 ALDH16A1 ALDH1A2 ALDH3A1 ALDH5A1 ALDH7A1 ALDH9A1 ALDOC ALG2 ALKBH4 ALPL ALYREF AMPD2 ANKMY2 ANKRD39 ANKRD50 ANLN ANO6 ANP32A ANXA10 ANXA3 ANXA4 ANXA6 ANXA8 AP1B1 AP1G1 AP1S3 AP2A1 AP2B1 AP3B1 AP3D1 AP3S1 APBB1 APEX1 API5 APOL2 APPL2 APRT APTX ARAF ARFGEF2 ARHGAP23 ARHGAP29 ARHGAP42 ARHGAP45 ARHGAP5 ARHGDIB ARHGEF2 ARIH1 ARMC6 ARMC9 ARPIN ARRDC1 ARSA ASAH1 ASCC1 ASCC3 ASF1B ASL ASS1 ATAD5 ATE1 ATF3 ATG7 ATP5IF1 ATP6V0D1 ATP6V1A ATP6V1F ATXN7 AUH AURKA B2M B3GLCT BACC1 BAG1 BAIAP2 BAIAP2L1 BARD1 BCAM BCAT1 BCKDHB BCL10 BCL7A BCR BEGAIN BICC1 BID BLMH BLOC1S1 BLTP3B BMS1 BOLA1 BPNT1 BRAF BRD3 BRIP1 BRIX1 BROX BYSL BZW1 BZW2 C11orf68 C19orf53 C1orf198 C7orf25 C8orf33 CA2 CAB39 CACYBP CALD1 CALR CAMK1 CAMK1D CAMKK1 CAMKK2 CAMSAP2 CAND1 CAP1 CAPG CAPN2 CAPNS1 CAPZA1 CARD6 CARHSP1 CASK CASP2 CASP7 CASP8 CASP9 CAST CAV1 CAVIN1 CBLB CBS CC2D1B CCDC102A CCDC12 CCDC137 CCDC152 CCN1 CCN2 CCNA2 CCNT1 CD109 CD46 CD55 CDC20 CDC27 CDC42EP1 CDC42EP4 CDC45 CDC6 CDCA7L CDCA8 CDK11B CDK5 CDKN1A CDKN2A CELF1 CENPF CENPH CENPM CEP41 CEP78 CEP85 CETN3 CGA CGN CHCHD5 CHD1 CHEK2 CHID1 CHKA CHLSN CHML CHMP1A CHMP1B CHORDC1 CHTOP CKAP2 CLDN4 CLIC2 CLIC3 CLIP2 CLTA CLU CLUH CMAS CMBL CMPK1 CNN1 CNN3 CNNM3 CNOT1 CNPY2 CNPY3 COL1A1 COL3A1 COL5A2 COMMD7 COPA COPB1 COPG1 CORO2A CORO7 CPEB3 CPEB4 CPNE3 CRABP2 CRELD2 CRIP1 CRKL CRLF1 CRLF3 CRNKL1 CRYZ CSDC2 CSPG4 CSRP2 CSTB CSTF1 CTNNB1 CTPS1 CTSA CTSB CTSC CTSL CTSZ CUEDC2 CUL1 CUL4B CXXC1 CYFIP2 CYLD CYTH1 CYTH3 DAP DAPK3 DBNL DCAF8 DCPH1 DCPS DCXR DDAH1 DDX1 DDX21 DDX31 DDX39A DDX41 DDX47 DDX56 DDX60 DENND10 DENND4C DENND5B DERA DESI1 DGKA DHFR DHRS1 DHX33 DHX57 DHX9 DIS3 DIXDC1 DLG3 DLG5 DLGAP4 DNAAF10 DNAAF5 DNAJB4 DNAJC12 DNAJC25 DNAJC3 DNAJC7 DNASE2 DNM1 DNMBP DNTTIP2 DOCK4 DOCK7 DPH1 DPH2 DPH5 DPP3 DPP7 DPP9 DSP DST DSTN DTD1 DTL DTX3L DUSP12 DUSP14 DUSP23 DUSP3 DUT DVL1 DVL2 DYNC1H1 ECD ECE1 ECPAS EEF1B2 EEF1D EFHD2 EHD2 EHD4 EIF2B3 EIF2B4 EIF2S2 EIF3L ELAC2 ELOA EME1 EML3 ENO3 ENOSF1 ENSA ENTPD5 EPB41 EPB41L1 EPDR1 EPHA5 EPHA7 EPN2 EPPK1 EPRS1 EPS8 ERCC6L ERH ERP29 ESD ESS2 ETHE1 EWSR1 EXOC6B EZH2 F8A1 FAF1 FAHD2A FAM120A FAM120C FAM133B FAM177A1 FANCA FARP1 FASN FBLIM1 FBXO22 FBXO3 FBXO4 FBXO7 FCF1 FDPS FEN1 FERMT1 FGD4 FH FHIP1B FHIP2A FHL1 FHL3 FIBP FKBP5 FKBP7 FLNB FLNC FLYWCH2 FN1 FNBP1L FOCAD FOLR1 FOSL2 FOXC2 FOXJ3 FOXK1 FRMPD1 FSTL1 FTO FTSJ3 FYTTD1 GAA GAK GBA1 GBE1 GBP2 GCFC2 GCLC GCLM GCN1 GDA GDI1 GDPGP1 GEMIN4 GEMIN5 GET3 GET4 GFPT2 GFUS GGA1 GGA2 GGCT GGH GGPS1 GINS4 GIPC3 GLA GLB1 GLIPR2 GLMP GLRX GM2A GMEB2 GMPPB GMPR2 GNA12 GNB1 GNL2 GNPAT GNPDA2 GNS GOLGA1 GORAB GPATCH2 GPN2 GPRIN1 GPX1 GRAMD1A GRIPAP1 GSN GSTK1 GSTM1 GSTM3 GSTO1 GSTT2 GSTZ1 GTF2E2 GTF2H2 GTF3C1 GTF3C3 GTSE1 GUK1 GUSB GYG1 GYS1 H1-10 HACL1 HAGH HAT1 HAUS4 HAX1 HBD HDAC3 HDGF HDGFL3 HDHD5 HDIP1 HEATR5A HECTD3 HELLS HEMK2 HERC4 HEXA HEXB HIBADH HIP1 HLCS HMG20B HMGA1 HMGN1 HMOX1 HNMT HNRNPA1 HNRNPLL HNRNPU HNRNPUL2 HOOK2 HPD HPRT1 HS1BP3 HSCB HSD17B11 HSD17B4 HSPA12A HTATSF1 HTT HUWE1 HYI IARS1 ICE1 IDH1 IFI16 IFRD1 IFT122 IGBP1 IGF2BP1 IGF2BP3 IK IKBKB IL18 IMP4 IMPA1 IMPA2 INA INF2 INIP INTS3 IPO11 IPO5 IPO7 IPO9 IQGAP1 IQGAP2 IREB2 IRS2 ISG15 ISOC1 ITGB4 ITIH2 ITPRID2 JAK1 JMJD6 JUN JUNB KANK1 KANK2 KCTD10 KCTD12 KCTD15 KCTD3 KCTD5 KCTD7 KCTD9 KDM1A KDM4A KDM5C KIF14 KIF1B KIF2A KIF2C KIF4A KIFBP KLF4 KLHL13 KLHL18 KLHL42 KTI12 KYAT1 KYNU L3HYPDH L3MBTL3 LAMA4 LAMTOR3 LANCL1 LANCL2 LAP3 LCMT2 LENG1 LIG3 LIMA1 LIMCH1 LIMS1 LIN54 LONP2 LPL LPP LRBA LRPAP1 LRRC40 LRRC57 LSG1 LSS LYAR LYPLAL1 LYSMD1 LZIC MACF1 MALT1 MANF MAOB MAP1B MAP1LC3B2 MAP2 MAP2K1 MAP2K3 MAP2K6 MAP7D2 MAPDA MAPRE2 MARCKS MBD1 MBIP MBLAC2 MCAT MCRIP1 MCTP2 MCTS1 MDP1 ME1 ME3 MED12 MED13 MEIS1 MEPCE MESD METAP1 METTL13 METTL18 MFN1 MFN2 MICAL1 MICAL3 MICALL1 MICU2 MIEF1 MIER1 MINDY3 MKNK1 MLKL MLLT1 MMAB MMACHC MMADHC MOCOS MOCS2 MON2 MORF4L2 MPDZ MPST MRM1 MRPL16 MRPL18 MRPS18B MRTFA MSH2 MSH3 MSH6 MSLN MSRB2 MSTO1 MTCL2 MTHFD2 MTHFS MTMR1 MTMR12 MTMR2 MTMR6 MTPN MTREX MTRR MUC1 MUC16 MVP MYBBP1A MYCBP MYD88 MYDGF MYH10 MYH14 MYH9 MYL9 MYLK MYO10 MYO1B MYO1E MYO5A MYO6 MYO9B NADSYN1 NAE1 NAPRT NAV1 NCAPG2 NCDN NCKAP1 NCS1 NDOR1 NDUFA7 NDUFS5 NECAP2 NEDD4L NEGR1 NEK6 NEK7 NENF NES NEU1 NEXN NF1 NF2 NFIC NFIX NFKB2 NGEF NIBAN2 NIFK NIPBL NIPSNAP1 NIPSNAP3A NIT1 NIT2 NKAP NLE1 NMD3 NME6 NMNAT1 NOC3L NOL11 NOL3 NOL6 NOL7 NOP16 NOSIP NOTCH2 NPC2 NPEPL1 NPEPPS NPLOC4 NPR1 NPTX1 NR2C2AP NR3C1 NR4A1 NRDC NRP1 NSA2 NSD2 NSMCE4A NT5C2 NT5C3A NT5DC1 NTPCR NUCB2 NUCKS1 NUDC NUDCD1 NUDT16L1 NUDT9 NUMB NUP160 NUP35 NUP93 NUTF2 NXN OARD1 OBSL1 OCRL OGA OGFR OGT OPLAH OPTN ORC6 OSBPL11 OSBPL3 OSBPL6 OSGEP OSTF1 OTULIN P3H2 P3H3 P3H4 P4HTM PACSIN2 PACSIN3 PAFAH2 PALLD PALM2AKAP2 PALMD PAPOLA PARP12 PARP4 PARP9 PARVA PARVB PAXX PBDC1 PBX1 PCBD1 PCBD2 PCDH7 PCNT PCYT2 PDCD4 PDCD6 PDCL3 PDE3A PDE4D PDIA3 PDIA6 PDK1 PDLIM3 PDLIM5 PDS5A PDS5B PDZD11 PEAK1 PECR PEPD PES1 PFAS PFDN1 PFKFB2 PFKL PGD PGM1 PGM2 PGM3 PGP PGS1 PHACTR4 PHB1 PHC2 PHF21A PHIP PHYH PICALM PIN4 PITPNA PITPNB PITPNC1 PITPNM1 PKN2 PLA2G4A PLA2G4B PLAA PLAAT3 PLD3 PLEK2 PLEKHA5 PLIN3 PLP2 PMS1 PMVK PNP POFUT1 POGK POGLUT1 POGLUT2 POLD2 POLDIP3 POLG POLR1F POLR2D POLR3B POMP PPA2 PPAN PPCS PPIB PPIE PPIL2 PPIL3 PPOX PPP1R11 PPP1R7 PPP1R9B PPP2R1A PPP2R2A PPP2R5A PPP2R5C PPP4C PPT1 PPT2 PRC1 PRCC PRCP PRDX5 PREP PRKAB2 PRKACB PRKAG1 PRKAR1A PRKCA PRKCD PRKCG PRMT2IP PRMT9 PRPF39 PRPF8 PRPS1 PRPS2 PRPSAP2 PRR11 PRR22 PSEN1 PSMA3 PSMA4 PSMB8 PSMB9 PSMC3IP PSMD13 PSME3 PTER PTGR1 PTGS1 PTK7 PTPRF PTRHD1 PUM3 PURB PUS7 PUS7L PWP2 PWWP2A PYCARD PYGB PYGO2 PZP R3HCC1 RAB3GAP2 RAB4A RABEP1 RABGAP1L RABGEF1 RABGGTA RABL3 RAET1G RAI1 RALGAPA1 RANBP1 RANBP6 RAP1GAP RAPGEF6 RASA1 RBBP4 RBBP7 RBM19 RBM22 RBM3 RBM39 RBM47 RBM5 RCN1 RCN2 RECQL RECQL4 REXO2 REXO4 RFC1 RFTN1 RHEB RICTOR RIDA RILPL1 RIMKLB RIMOC1 RIN1 RIOK1 RIOX2 RLIG1 RMDN1 RMI1 RNASEL RNASET2 RND3 RNF114 RNF14 RNPEP RPL18A RPL22 RPL22L1 RPL23A RPL24 RPL27 RPL34 RPL36AL RPL7A RPRD1A RPRD1B RPRD2 RPS11 RPS13 RPS14 RPS17 RPS21 RPS6 RPS6KA4 RPS6KA6 RRBP1 RRP1B RRP36 RRS1 RSBN1 RSBN1L RSL1D1 RSL24D1 RTCB RUFY1 RUNX3 RUVBL1 RXRA S100A10 S100A11 S100A13 S100A14 S100A16 S100P SAAL1 SAE1 SAFB SAMD11 SAMD4B SAP30BP SAR1A SASS6 SCAMP3 SCLY SCPEP1 SCRN2 SDAD1 SDC1 SDCBP SDE2 SEC14L2 SEC24B SEC24C SEC31A SEH1L SELENBP1 SERBP1 SERF2 SERPINB1 SERPINB3 SERPINB5 SERPINB6 SERPINB8 SERPINB9 SERPINH1 SF3B1 SF3B5 SGK1 SGSH SH3BGRL SH3BP4 SH3BP5L SH3GLB2 SH3KBP1 SHB SHFL SHMT1 SHTN1 SIAE SIKE1 SIPA1L1 SIRT1 SIRT5 SKIC2 SKP1 SLC12A7 SLC2A1 SLFN5 SMARCAL1 SMARCB1 SMARCD2 SMC5 SMG6 SMPDL3A SMS SMTN SMU1 SMYD2 SMYD3 SNCA SNCG SNIP1 SNRPD2 SNRPD3 SNTB2 SNX1 SNX12 SNX24 SNX4 SNX7 SNX8 SOD2 SORBS2 SPAG1 SPAG9 SPATS2L SPC25 SPECC1 SPEG SPG21 SPPL2A SPR SPTAN1 SPTBN1 SPTBN2 SPTBN4 SRCAP SRGAP1 SRGAP2 SRP9 SRSF5 SS18 SSBP2 SSNA1 ST13 STAC2 STAG1 STAG2 STARD3NL STAT1 STAT2 STAT3 STAT5B STAT6 STC2 STK11IP STK38 STRIP1 STX2 STXBP2 STXBP4 SULT1A3 SUMF1 SUMF2 SUMO1 SUMO2 SUPT6H SUPT7L SVIL SYMPK SYNPO2 SYTL4 TACC1 TADA2A TADA3 TAF6 TAF6L TAGLN TAMM41 TAX1BP1 TBC1D13 TBC1D15 TBC1D17 TBC1D24 TBC1D5 TBC1D8B TBC1D9B TBCD TBK1 TBL3 TCAF1 TCEAL1 TCEAL4 TCF19 TDP2 TERF2IP TESC TEX10 TFCP2 TFPI TGFB1I1 TGFBI TGM2 THAP12 THBS1 THEM4 THG1L THOC2 THY1 TIGAR TIMM13 TIMM8A TIMM9 TIMP1 TIMP2 TIPRL TJP2 TK1 TKFC TLK2 TLN1 TNC TNFAIP2 TNPO3 TNS3 TOR1B TOX TP53RK TPP1 TRA2A TRAPPC2L TRAPPC8 TRIM16 TRIM25 TRIM29 TRIM47 TRIM56 TRIP13 TRIR TRIT1 TRMT13 TRMT2A TRNT1 TRRAP TSC22D3 TSEN15 TSEN54 TSHZ2 TSLIG3A TSN TSNAX TSTD2 TTC27 TTC38 TTC39C TTC4 TTF2 TTK TTLL12 TUBA4A TUBD1 TUBGCP3 TUT1 TUT4 TWNK TXNDC5 TXNRD1 TYMP TYMS TYRO3 UAP1L1 UBA1 UBA2 UBAP2 UBAP2L UBE2A UBE2G1 UBE2G2 UBE2H UBE2L3 UBE2O UBE2Q1 UBE2S UBE2T UBE3C UBE4B UBL4A UBR1 UFC1 UFL1 UGP2 ULK3 UNC13B UPP1 UQCC1 URGCP USP1 USP11 USP13 USP15 USP36 USP48 USP6NL USP7 USP9X UTRN UXT VASN VASP VAT1L VBP1 VIRMA VPS11 VPS16 VPS26A VPS35L VPS36 VPS39 VPS45 VTN WAC WASF1 WDFY3 WDR12 WDR13 WDR3 WDR41 WDR45 WDR46 WDR5 WDR62 WDR74 WDR77 WIPI2 WRN WWC1 WWC2 XPNPEP3 XPOT XTBD1 YARS1 YOD1 YRDC ZBED1 ZC3H4 ZCCHC7 ZFTRAF1 ZFYVE1 ZFYVE28 ZMYM3 ZNF318 ZNF326 ZNF346 ZNF444 ZNF644 ZNF687 ZNG1A ZWINT ZYX ZZEF1
